Paper: PMC11419205
Source: Rummagene, which extracts columns of genes from supplementary tables. Genes are given as human symbols even where the study used another organism, and not in the table's order.

Column: media-2.pdf-0-Unnamed_0
Genes (38): ABL1, AKT1, AKT2, AKT3, ALK, ALOX12B, AMER1, APC, AR, ARAF, ARID1A, ARID1B, ARID2, ARID5B, ASXL1, ASXL2, ATM, ATR, ATRX, AURKA, AURKB, AXIN1, AXIN2, AXL, B2M, BAP1, BARD1, BBC3, BCL11B, BCL2L1, BCL2L11, BCL6, BCOR, BCORL1, BCR, BLM, BRAF, BRD3

Column: media-2.pdf-0-Unnamed_1
Genes (38): BMPR1A, BRCA1, BRCA2, BRCC3, BRD4, BRIP1, BTK, BUB1B, CALR, CARD11, CASP8, CBL, CBLB, CBLC, CCND3, CCNE1, CD274, CD276, CD58, CD74, CD79A, CD79B, CDC6, CDC7, CDC73, CDCA5, CDH1, CDK12, CDK4, CDK6, CDK8, CDKN1A, CDKN1B, CDKN2A, CDKN2B, CDKN2C, CDT1, CIC

Column: media-2.pdf-0-Unnamed_2
Genes (36): CDC45, CEBPA, CHEK1, CHEK2, CIITA, CLTC, CLTCL1, CNOT3, CREBBP, CRKL, CRLF2, CSF1R, CSF3R, CTCF, CTLA4, CTNNB1, CUL3, CYLD, DAXX, DCUN1D1, DDB2, DDR2, DICER1, DIS3, DNM2, DNMT1, DNMT3A, DNMT3B, DOT1L, E2F3, ECT2L, EED, EGFL7, EGFR, EIF1AX, EPCAM

Column: media-2.pdf-0-Unnamed_3
Genes (38): ABRAXAS1, EP300, EPHA3, EPHA5, EPHB1, ERBB2, ERBB3, ERBB4, ERCC2, ERCC3, ERCC4, ERCC5, ERG, ESR1, ETV1, ETV4, ETV5, ETV6, EXT1, EXT2, EZH2, FANCA, FANCC, FANCD2, FANCE, FANCF, FANCG, FAS, FAT1, FBXO11, FBXW7, FGF19, FGF3, FGF4, FGFR2, FGFR4, FH, TENT5C

Column: media-2.pdf-0-Unnamed_4
Genes (38): RUNX1, SDHB, SDHC, SDHD, SETBP1, SETD2, SF1, SF3A1, SF3B1, SH2B3, SH2D1A, SHQ1, SLC45A3, SMAD2, SMAD3, SMAD4, SMARCA4, SMARCB1, SMARCD1, SMARCE1, SMC1A, SMC3, SMO, SOCS1, SOX17, SOX2, SOX9, SPEN, SPOP, SRC, SRSF2, SS18, SSX1, SSX2, SSX4, STAG1, STAG2, STAG3

Column: media-2.pdf-0-Unnamed_5
Genes (38): STAT3, STAT5B, STAT6, STK11, STK40, SUFU, SUZ12, SYK, TAF15, TBL1XR1, TBX3, TCF12, TCF3, TERT, TET1, TET2, TET3, TFE3, TGFBR1, TGFBR2, TMEM127, TMPRSS2, TNFAIP3, TNFRSF14, TOPBP1, TP53, TP53BP1, TP63, TRAF7, TSC1, TSC2, TSHR, U2AF1, U2AF2, UBR5, VHL, VTCN1, WAS

Column: media-2.pdf-0-Unnamed_6
Genes (11): TPM3, USP6, WRN, WT1, XIAP, XPA, XPC, XPO1, YAP1, YES1, ZRSR2

Column: media-2.pdf-1-Unnamed_2
Genes (25): APC, ATM, AXIN2, BAP1, BARD1, BMPR1A, BRCA1, BRCA2, BRIP1, CDH1, CDK4, CDKN2A, CHEK2, CTNNA1, DICER1, EPCAM, FH, MLH1, MSH2, MSH6, PALB2, PMS2, RAD51C, RAD51D, SMAD4

Column: media-2.pdf-2-Unnamed_2
Genes (13): GREM1, HOXB13, KIT, MBD4, MEN1, MSH3, MUTYH, NF1, NTHL1, PDGFRA, POLD1, POLE, PTEN

Column: media-2.pdf-3-Unnamed_2
Genes (10): SDHA, SDHB, SDHC, SDHD, SMARCA4, STK11, TP53, TSC1, TSC2, VHL

Column: media-2.pdf-5-Unnamed_2
Genes (23): AIP, ALK, APC, ATM, AXIN2, BAP1, BARD1, BLM, BMPR1A, BRCA1, BRCA2, BRIP1, CHEK2, EPCAM, MBD4, MLH1, MSH2, MSH6, PALB2, PMS2, RAD51C, RAD51D, SMAD4

Column: media-2.pdf-6-Unnamed_2
Genes (14): CDC73, CDH1, CDK4, CDKN1B, CDKN2A, CTNNA1, DICER1, EGFR, FH, FLCN, GREM1, HOXB13, KIT, LZTR1

Column: media-2.pdf-7-Unnamed_2
Genes (14): LZTR1, MEN1, MET, MITF, MSH3, MUTYH, NF1, NF2, NTHL1, PDGFRA, POLD1, POLE, RET, SMARCB1

Column: media-2.pdf-8-Unnamed_2
Genes (20): MAX, POT1, PRKAR1A, PTCH1, PTEN, RB1, SDHA, SDHAF2, SDHB, SDHC, SDHD, SMARCA4, SMARCB1, SMARCE1, STK11, SUFU, TMEM127, TP53, TSC1, TSC2

Column: media-2.pdf-11-ATM
Genes (12): BARD1, BRCA2, BRIP1, CHEK2, EPCAM, MLH1, MSH2, MSH6, PALB2, PMS2, RAD51C, RAD51D

Column: media-2.pdf-12-APC
Genes (12): BMPR1A, CDC73, CDH1, CDK4, CDKN2A, CTNNA1, DICER1, EGFR, FH, FLCN, MUTYH, SMAD4

Column: media-2.pdf-13-Unnamed_1
Genes (5): LZTR1, MEN1, NF1, RET, SMARCB1

Column: media-2.pdf-15-Unnamed_1
Genes (8): MAX, RB1, SDHA, SDHAF2, SDHB, SDHC, SDHD, TMEM127

Column: media-2.pdf-18-BRCA2
Genes (14): AIP, ALK, APC, BMPR1A, BRIP1, EPCAM, MLH1, MSH2, MSH6, MUTYH, PALB2, PMS2, RAD51C, SMAD4
